Gene lists read by software from the paper's tables and supplementary files (Rummagene). Names were converted to human gene symbols, whatever the organism studied; row order is not kept.

Genes (5): DGAT1, FASN, GPAT4, LEP, SCD
Column: aab-69-541-2026-supplement.pdf-0-Gene

Paper: PMC13632543
